Gene lists read by software from the paper's tables and supplementary files (Rummagene). Names were converted to human gene symbols, whatever the organism studied; row order is not kept.

Genes (1600): A2M AAAS AARS1 AATF ABCA5 ABCB1 ABCB11 ABCB7 ABCC1 ABCC4 ABCD3 ABCE1 ABHD12 ABHD16A ABHD17B ABLIM1 ACAA1 ACACA ACAD8 ACAD9 ACADL ACADVL ACBD5 ACO2 ACOT7 ACOT9 ACOX1 ACSL1 ACSL3 ACSL5 ACTA1 ACTA2 ACTG1 ACTL6A ACTN1 ACTN4 ACTR1A ACTR2 ACTR3 ADAM10 ADAM17 ADAM9 ADCK1 ADD1 ADGRA2 ADGRL3 AEBP1 AFDN AFG3L2 AGAP3 AGPAT5 AGPS AHCYL1 AHNAK AIDA AIFM1 AIMP1 AK1 AK2 AKR7A2 ALB ALCAM ALDH18A1 ALDH1L2 ALDH2 ALDOA ALG5 ALYREF AMFR AMOTL2 ANK3 ANKH ANKRD46 ANO10 ANO6 ANXA1 ANXA11 ANXA2 ANXA4 ANXA5 ANXA6 AP1B1 AP1G1 AP1M1 AP1S1 AP2A1 AP2A2 AP2B1 AP2M1 AP2S1 API5 APLP2 APMAP APOB APOC3 APP AQP1 ARCN1 ARF1 ARF4 ARF5 ARF6 ARG1 ARHGEF17 ARHGEF2 ARHGEF40 ARL1 ARL6IP5 ARL8B ARPC2 ARPC3 ARPC4 ARPC5 ASNS ASPH ATAD3A ATF6B ATL2 ATL3 ATP11B ATP11C ATP12A ATP13A1 ATP13A3 ATP1A1 ATP1A2 ATP1A3 ATP1B1 ATP2A1 ATP2A2 ATP2A3 ATP2B1 ATP2C1 ATP4A ATP5F1A ATP5F1B ATP5F1C ATP5MK ATP5PB ATP5PD ATP5PO ATP6AP1 ATP6AP2 ATP6V0A1 ATP6V0A2 ATP6V0D1 ATP6V1A ATP6V1B2 ATP6V1C1 ATP6V1D ATP6V1E1 ATP6V1F ATP6V1H ATP7A ATP8B2 ATP9B AXL B4GALNT1 B4GAT1 BAG2 BAIAP2 BAK1 BCAP31 BCAS2 BCKDHA BCL2L13 BCLAF1 BET1 BGN BMP2K BMPR2 BNIP3L BORCS5 BPNT2 BTF3 BUB3 C12orf57 C1QBP C4B C5orf15 CACNA2D1 CAD CALD1 CALM3 CALML5 CALR CALU CAMK2D CAND1 CANX CAPN6 CAPZA1 CAPZA2 CAPZB CASD1 CASK CASP14 CAT CAV1 CAVIN1 CAVIN3 CBX5 CCAR1 CCDC126 CCNY CCNYL1 CCT2 CCT3 CCT4 CCT5 CCT6A CCT7 CCT8 CCZ1 CD34 CD44 CDC37 CDC42 CDC42SE2 CDC50A CDC5L CDH13 CDH2 CDIPT CDK1 CDK11A CDSN CERS6 CFL1 CFL2 CFLAR CHCHD3 CHCHD6 CHD4 CHMP2B CHMP4B CHMP5 CHP1 CHST14 CHSY1 CHTOP CISD1 CISD2 CKAP4 CKM CLASP2 CLCN4 CLCN5 CLCN6 CLCN7 CLIC4 CLIC5 CLINT1 CLPB CLPP CLPTM1 CLPTM1L CLPX CLSTN1 CLTA CLTC CNEP1R1 CNIH4 CNN2 CNN3 CNNM4 CNOT1 CNOT11 COBLL1 COL1A1 COL1A2 COL4A5 COL5A1 COL5A2 COL6A2 COL6A3 COLEC12 COLGALT1 COMT COPA COPB1 COPB2 COPG1 COPS3 COPS4 COPZ1 COQ3 CORO1C COX15 COX5A COX6B1 COXFA4 CP CPD CPNE2 CPNE8 CPSF6 CPT1A CRABP1 CRAT CS CSDE1 CSE1L CSNK1G1 CSNK1G3 CSNK2A1 CSNK2A2 CSNK2A3 CSNK2B CSPG4 CTNNA2 CTNNA3 CTNNBL1 CTNND1 CTSD CTTN CUL3 CUX1 CXCL12 CYB5A CYB5R1 CYB5R3 CYC1 CYCS CYP20A1 CYP51A1 CYRIB DAAM1 DAB2 DAD1 DAG1 DAP3 DARS1 DBN1 DBNL DCD DCLK1 DCTN1 DDAH1 DDOST DDRGK1 DDX1 DDX17 DDX19B DDX21 DDX23 DDX27 DDX39A DDX39B DDX3X DDX46 DDX47 DDX50 DDX54 DERL1 DERL2 DES DESI2 DGCR2 DGKE DHODH DHRS7 DHRS7B DHX15 DHX29 DHX30 DHX9 DIP2C DKC1 DLAT DLD DLG1 DLG3 DLST DMD DNAJA1 DNAJA2 DNAJA3 DNAJB1 DNAJB11 DNAJC10 DNAJC11 DNAJC13 DNAJC3 DNAJC5 DOCK11 DOCK7 DOLPP1 DPM1 DPY19L1 DRG1 DSC1 DSG1 DSP DST DTNA DYNC1H1 DYNC1I2 DYNC1LI1 DYNC1LI2 DYNLL1 DYNLL2 DYSF EBAG9 ECE1 ECSIT ECT2 EDC4 EDIL3 EEF1A1 EEF1B2 EEF1D EEF1G EEF2 EFNB1 EFNB2 EFR3A EFTUD2 EGFR EHBP1L1 EHD1 EHD2 EHD4 EIF1B EIF2A EIF2S1 EIF2S2 EIF3A EIF3B EIF3C EIF3D EIF3E EIF3F EIF3G EIF3H EIF3L EIF3M EIF4A1 EIF4A3 EIF4G1 EIF4H EIF5AL1 EIF6 ELAVL1 EMC1 EMC2 EMC3 EMC4 EMC7 EMC8 EMD EMILIN1 ENO1 ENO3 ENTPD4 EPB41L3 EPHA2 EPHA4 EPHA5 EPHB2 EPHB3 EPHB4 EPN2 EPRS1 EPS15 EPS15L1 ERBIN ERG28 ERGIC1 ERGIC2 ERGIC3 ERH ERLIN2 ERMP1 ERO1A ERP29 ERP44 ESYT1 ESYT2 ETFA ETFB EWSR1 EXOC1 EXT2 EZR FADS1 FADS3 FAF2 FAM131B FAM171A1 FAM20B FAM234B FAM3A FAM3C FAR1 FARP1 FBL FBXL20 FECH FERMT2 FGFR1 FH FIP1L1 FIS1 FKBP10 FKBP11 FKBP4 FKBP8 FKBP9 FLII FLNA FLNB FLNC FLOT2 FMNL2 FMNL3 FN1 FNDC3A FNDC3B FRS2 FTSJ3 FUNDC2 FUS FUT8 FXR1 FXR2 FYTTD1 FZD2 G3BP2 GALNT17 GALNT2 GALNT7 GANAB GAPDH GAPDHS GART GBA1 GBF1 GCAT GCSH GDAP2 GDI2 GFAP GFM1 GFM2 GHITM GIPC1 GJA1 GK GLG1 GLIPR2 GLRX5 GLS GLUD1 GNA11 GNA13 GNAI2 GNAI3 GNAO1 GNAQ GNAS GNB1 GNB2 GNB3 GNG12 GNG7 GNPAT GNS GOLGA5 GOLGA7 GOLGB1 GOLIM4 GOLM2 GOLPH3 GOLT1B GOSR1 GOSR2 GOT2 GPAA1 GPAT4 GPC4 GPR107 GPT2 GPX8 GRB2 GRK6 GRPEL1 GRSF1 GSN GSR GTF2I GTPBP3 H1-2 H1-5 H2AC25 H2AZ2 H2BC12 H3-3B H4C15 HACD3 HADH HADHA HADHB HCCS HDAC1 HDGFL3 HDLBP HEXB HGSNAT HIBADH HIBCH HIP1 HK2 HM13 HMGA1 HMGB2 HMOX2 HNRNPA0 HNRNPA1 HNRNPA2B1 HNRNPAB HNRNPC HNRNPD HNRNPF HNRNPH1 HNRNPH2 HNRNPL HNRNPLL HNRNPM HNRNPR HNRNPU HRAS HRNR HS2ST1 HSD17B10 HSD17B4 HSD17B8 HSP90AA1 HSP90AB1 HSP90B1 HSPA1A HSPA4 HSPA4L HSPA8 HSPA9 HSPE1 HSPG2 HSPH1 HYOU1 IARS1 IARS2 IDH2 IDH3A IDH3B IDH3G IER3IP1 IFITM3 IGF1R IGF2BP1 IGF2BP2 IGF2R IL1RAP ILF2 ILF3 IMMT IMP3 IMPDH2 INF2 INPP5A IPO7 IQGAP1 IQGAP3 IQSEC1 IST1 ITFG1 ITGA3 ITGA6 ITGAV ITGB1 ITGB5 ITPR1 ITPR2 ITPR3 ITSN2 IWS1 JAGN1 KANK2 KARS1 KCNJ2 KDELR1 KDSR KHSRP KIAA1549 KIDINS220 KIRREL1 KPNA2 KPNA3 KPNA4 KPNA6 KPNB1 KPRP KRAS KRT1 KRT10 KRT14 KRT16 KRT2 KRT3 KRT31 KRT4 KRT5 KRT6A KRT6B KRT6C KRT80 KRT9 KTN1 LACTB LAMB1 LAMC1 LAMP1 LAMTOR1 LAMTOR2 LAMTOR3 LAMTOR5 LAP3 LARS1 LDHA LEMD2 LEMD3 LETM1 LETMD1 LGALS1 LGMN LIG1 LIMA1 LIMS1 LIN7C LLGL1 LMAN1 LMAN2 LMF2 LMNA LMNB1 LMO7 LNPEP LONP1 LONP2 LPCAT4 LRIG1 LRP1 LRP11 LRP8 LRPPRC LRRC59 LRRC8C LSG1 LSM2 LSS LTAP1 LTF LUC7L LUC7L2 LUC7L3 LY75 LYAR M6PR MACF1 MACO1 MACROH2A1 MAGI1 MAGT1 MAN1A2 MAN1B1 MAN2A1 MAOA MAP1B MAP4K4 MARCKSL1 MAT2A MATR3 MBP MCFD2 MCM2 MCM3 MCM4 MCM5 MCM6 MCM7 MCU MDH1 MDH2 ME2 MET MFF MFGE8 MGAT2 MGAT4B MIA2 MIA3 MICU1 MLEC MMP14 MOB4 MOGS MON1B MOSPD2 MPP1 MPP2 MPRIP MRC2 MRPL12 MRPL13 MRPL15 MRPL39 MRPL4 MRPL43 MRPL47 MRPS14 MRPS16 MRPS22 MRPS23 MRPS35 MRPS9 MSN MT-CYB MTA2 MTCH1 MTCH2 MTDH MTHFD1 MTHFD1L MTHFD2 MTX2 MUL1 MVP MYDGF MYH10 MYH9 MYL12B MYL6 MYO1B MYO1C MYO1D MYO1F MYO5A MYO9B MYOF MYOM3 NAA50 NACA NAGLU NAP1L1 NAPA NAXE NBAS NCAM1 NCLN NCS1 NCSTN NDC1 NDRG3 NDUFA11 NDUFA12 NDUFA13 NDUFA8 NDUFA9 NDUFAB1 NDUFAF2 NDUFS1 NDUFS2 NDUFS3 NDUFS4 NDUFS7 NDUFV1 NDUFV2 NEDD4 NEDD4L NEFL NFIX NFKB2 NFS1 NFU1 NIBAN2 NINJ1 NLN NME1-NME2 NMT1 NOL10 NOLC1 NOMO2 NONO NOP10 NOP2 NOP53 NOP56 NOP58 NOTCH2 NPC1 NPM1 NPTN NRAS NRM NRP2 NSF NSUN2 NT5C3A NTRK3 NUCB1 NUCLEOLIN NUDT21 NUMBL NUP133 NUP155 NUP188 NUP35 NUP93 OBSCN OCIAD1 ODR4 OGDH OGT OLA1 OPA1 OS9 OSBPL5 OSTC OXCT1 OXCT2 P3H4 P4HA1 P4HB PA2G4 PABPC3 PABPC4 PABPC5 PACSIN3 PAF1 PAICS PALM2AKAP2 PARP1 PCBP1 PCBP2 PCCA PCCB PCDH18 PCDH19 PCDHGC3 PCM1 PCNA PCOLCE PCYOX1 PCYOX1L PDAP1 PDCD6 PDCD6IP PDGFRB PDHA1 PDHB PDHX PDIA3 PDIA4 PDIA6 PDK3 PDLIM3 PDS5B PDZD8 PEX13 PEX14 PEX3 PGAM1 PGK1 PGRMC1 PGRMC2 PGS1 PHB1 PHB2 PHF11 PHGDH PHLDB2 PI4K2A PI4K2B PI4KA PICALM PIEZO1 PIGG PIGK PIGN PIGS PIGU PIP4K2B PIP4P1 PIP4P2 PIP5K1A PITRM1 PKD2 PKM PKP4 PLA2G15 PLBD2 PLEC PLEKHH3 PLK1 PLOD1 PLOD2 PLOD3 PLS3 PLSCR1 PLXNA1 PMPCA PMPCB PNN PNPT1 POC1B-GALNT4 POGLUT1 POLA1 POLR2E POMGNT1 POMT2 PON3 POP1 POR POSTN POTEF PPAN-P2RY11 PPFIBP1 PPIA PPIB PPIC PPID PPM1L PPP1CA PPP1CB PPP1CC PPP1R12A PPP1R9B PPP2CA PPP2R1A PRAF2 PRDX1 PRDX4 PRDX5 PRKAR2B PRKCA PRKCSH PRMT1 PRP4K PRPF19 PRPF40A PRPF6 PRPF8 PRPH PSAP PSMA2 PSMA3 PSMA7 PSMB2 PSMC1 PSMC2 PSMC3 PSMC5 PSMC6 PSMD1 PSMD11 PSMD14 PSMD2 PSMD3 PSME3 PTBP1 PTCD3 PTDSS1 PTGES3 PTGS1 PTGS2 PTK7 PTPN1 PTPN2 PTPN23 PTPRA PTPRE PTPRF PTPRK PTPRS PTRH2 PUF60 PUS1 PYCR1 PZP QPCTL RAB10 RAB11B RAB11FIP1 RAB13 RAB14 RAB18 RAB1A RAB1B RAB21 RAB22A RAB23 RAB24 RAB2A RAB30 RAB31 RAB33B RAB34 RAB35 RAB38 RAB39B RAB3A RAB3D RAB43 RAB5A RAB5B RAB5C RAB6A RAB6B RAB6D RAB7A RAB8A RAB9A RAC1 RACK1 RAI14 RANBP2 RAP1B RAP2A RAP2B RAP2C RARS1 RASA3 RAVER1 RBBP4 RBBP7 RBM14 RBM17 RBM27 RBM39 RBMX RCC2 RCN1 RCN2 RCN3 RDH10 RDH14 RDX RELL1 RFC2 RFC4 RFNG RHBDD1 RHOA RHOB RHOBTB3 RHOC RHOJ RHOT1 RHOT2 RNASE4 RNF121 RNPS1 ROR2 RP2 RPA1 RPL10A RPL11 RPL12 RPL13 RPL13A RPL14 RPL15 RPL17 RPL18 RPL18A RPL19 RPL21 RPL22 RPL23 RPL23A RPL24 RPL27 RPL27A RPL28 RPL3 RPL30 RPL31 RPL32 RPL35 RPL36 RPL37A RPL38 RPL4 RPL5 RPL7 RPL7A RPL8 RPLP0 RPLP2 RPN1 RPN2 RPS10 RPS11 RPS12 RPS13 RPS14 RPS15 RPS16 RPS17 RPS18 RPS19 RPS2 RPS20 RPS23 RPS24 RPS25 RPS27 RPS27A RPS27L RPS28 RPS3 RPS3A RPS4X RPS5 RPS6 RPS7 RPS8 RRAGB RRAGC RRAS RRAS2 RRBP1 RRP12 RS1 RSU1 RTCB RTN3 RTN4 RTRAF RUVBL1 RUVBL2 S100A10 S100A11 SACM1L SAMM50 SAR1A SART1 SBF1 SCAMP1 SCAMP2 SCAMP3 SCARB2 SCCPDH SCFD1 SCRIB SDCBP SDF2 SDHA SDHB SEC11A SEC13 SEC22B SEC23A SEC23B SEC31A SEC61A1 SEC61A2 SEC61B SEC62 SEC63 SEH1L SEL1L SELENOT SEMA7A SERBP1 SET SF3A1 SF3A3 SF3B1 SF3B2 SF3B3 SF3B6 SFXN2 SFXN3 SGCB SGCD SGCE SH3BP4 SH3GL1 SH3KBP1 SHMT2 SIDT2 SIPA1L1 SLC12A2 SLC12A4 SLC12A6 SLC12A7 SLC1A5 SLC23A2 SLC25A1 SLC25A10 SLC25A11 SLC25A12 SLC25A13 SLC25A20 SLC25A22 SLC25A24 SLC25A3 SLC25A32 SLC25A4 SLC25A46 SLC25A5 SLC2A1 SLC30A6 SLC35B2 SLC38A10 SLC38A2 SLC38A9 SLC39A6 SLC3A2 SLC41A3 SLC44A1 SLC4A4 SLC4A7 SLC6A8 SLC71A1 SLC7A2 SLC9A1 SLIRP SLIT3 SMARCA5 SMARCC1 SMC1A SMC3 SMC4 SMPD4 SNAP23 SNAPIN SND1 SNRNP200 SNRNP40 SNRNP70 SNRPC SNRPD1 SNRPD2 SNRPD3 SNRPF SNTB2 SNU13 SNX16 SOAT1 SOD2 SORCS2 SPARC SPCS2 SPCS3 SPECC1 SPRYD7 SPTAN1 SPTBN1 SPTLC2 SQLE SQSTM1 SRC SRP54 SRP68 SRP72 SRPRA SRPRB SRRT SRSF1 SRSF10 SRSF2 SRSF3 SRSF6 SRSF7 SSBP1 SSR1 SSR3 SSR4 SSRP1 ST3GAL2 ST3GAL4 STAM STARD3 STEAP2 STEAP3 STIM1 STIM2 STIP1 STOM STOML2 STRN STT3A STT3B STUB1 STX12 STX16 STX17 STX18 STX2 STX4 STX5 STX6 STX7 STX8 STXBP1 STXBP3 SUB1 SUCLA2 SUCLG1 SUCLG2 SUN1 SUPT16H SURF4 SYNCRIP SYNE2 SYNJ2BP SYNPO SYVN1 TAGLN2 TAP2 TARDBP TBC1D10A TBL2 TCOF1 TCP1 TECR TENM3 TES TF TFRC TGFBR2 TGM3 THBS1 THBS2 TIMM10 TIMM13 TIMM17A TIMM17B TIMM23 TIMM44 TIMM8A TIMM9 TJP1 TLN1 TM9SF2 TM9SF3 TM9SF4 TMED1 TMED10 TMED2 TMED4 TMED5 TMED7-TICAM2 TMED9 TMEM115 TMEM120A TMEM131L TMEM165 TMEM167A TMEM168 TMEM209 TMEM214 TMEM259 TMEM43 TMEM65 TMEM87A TMLHE TMPO TMX1 TMX2 TMX3 TMX4 TNPO1 TOMM22 TOMM40 TOMM6 TOMM70 TOP1 TOP2A TOP2B TOR1AIP1 TP53BP2 TPD52L2 TPI1 TPM1 TPM4 TPP2 TPR TPST1 TPST2 TRA2A TRA2B TRABD TRAP1 TRIM28 TRIO TRIOBP TRNT1 TRPM4 TRPM7 TSG101 TSPAN14 TSPAN9 TTC13 TTYH3 TUBA1A TUBA1B TUBA1C TUBA4A TUBA8 TUBB TUBB3 TUBB4B TUBB6 TUFM TUSC3 TXNDC5 U2AF2 UACA UBAC2 UBAP2L UBE2G2 UBE2J1 UBE2K UBE2V1 UBQLN2 UBTD2 UBTF UBXN4 UFL1 UGCG UGDH UGGT1 UMPS UPF1 UQCC1 UQCR11 UQCRB UQCRC1 UQCRC2 UQCRFS1 UQCRQ USE1 USH2A USP39 USP46 USP6NL UTP6 UXS1 VAMP2 VAMP3 VAMP4 VAMP7 VAMP8 VANGL1 VAPA VAPB VARS1 VAT1 VCAM1 VCL VCP VDAC2 VDAC3 VEZT VIRMA VLDLR VMA21 VPS13C VPS26A VPS29 VPS35 VPS37B VTI1B VTN VWA8 WDFY1 WDR1 WDR36 WDR45B WDR46 WDR48 WLS WNT5A XPR1 XRN2 YARS2 YBX1 YES1 YIPF3 YME1L1 YWHAB YWHAE YWHAG YWHAH YWHAQ ZDHHC17 ZDHHC5 ZFPL1
Column: cells-08-00120-s001.xlsx-TableS1-Unnamed_5
Caption: Click here for additional data file

Genes (9): RAB11B RAB18 RAB1A RAB2A RAB35 RAB9A STX7 VAMP7 VAPB
Column: cells-08-00120.nxml--Unnamed_0
Caption: distributed Normalized Abundance Factors (dNSAFs) are calculated for each non-redundant protein/protein group (Table 1, **Table 2**)  Peptide and spectral counts for VAPB proteins passing the candidate criteriaProteinVAPBVAMP7RAB11BRAB9ARAB1ARAB18STX7RAB2ARAB35

Paper: PMC6406291
